Paper: PMC11379073
Source: Rummagene, which extracts columns of genes from supplementary tables. Genes are given as human symbols even where the study used another organism, and not in the table's order.

Column: ijbsv20p4222s1.pdf-1-Categories
Genes (10): SOD2 FTL PTPRC GAPDH IL6R HMOX1 SLC39A8 FTH1 LYN CSF1R
